Paper: PMC3766266 (part 88 of 105)
Gene lists read by software from the paper's tables and supplementary files (Rummagene). Names were converted to human gene symbols, whatever the organism studied; row order is not kept.

Column: 1476-4598-12-70-S6.xlsx-c2_all_v3_1_symbols_7ARACNE_FAe-Unnamed_413
Genes (205): ADGRB2, ADNP, ADRB1, AHI1, ALDH1A2, ALDH3A2, ANOS1, APOC1, ARFGAP2, ARID2, ASB8, ASCL4, ATP5MC3, ATP5MF, ATP6AP1, ATP6V0C, AUTS2, BLVRB, BTBD2, BZW1, C9orf85, CA9, CALM3, CALML5, CAPRIN2, CCDC117, CCDC12, CCDC69, CD180, CD44, CDH3, CDK1, CDK18, CDKN1A, CDV3, CENPC, CENPV, CFAP61, CFL1, CFLAR, CHN2, CLIC2, COL12A1, COL18A1, COL9A1, COL9A2, CP, CTPS2, CYP2A7, CYP4A11, DDX3Y, DECR1, DENND2D, DENND6B, DMRTA1, DNAJB11, DSG2, DUS2, EDARADD, EIF6, EN1, ENG, ENO3, ERLEC1, EXOSC4, EXTL3, FAM199X, FAM32A, FANCD2, FASTKD2, FGF3, FKBP11, FLAD1, FOXP2, FOXS1, FZD1, G3BP1, GDF15, GFRA2, GGTLC2, GINS1, GRAMD2B, H2AC7, HAT1, HAUS6, HNRNPUL1, HS3ST2, HSD17B2, HSPA1A, HTRA4, IL32, INAVA, IQCK, KANK2, KATNB1, KCNJ2, KIAA1549, LAMP2, LARGE2, LIMCH1, LMOD1, LRFN2, LXN, MAN2B2, MAPK12, MBNL2, MCL1, MDC1, MESP1, MEST, MFNG, MID1, MPHOSPH8, MPP7, MRE11, MRPS18B, MSH6, MSX2, MTCH2, MTRFR, MYO5B, NACA, NAV3, NBN, NDFIP2, NEUROD1, NEXN, NHERF1, NME4, NOC3L, NPTX1, NRCAM, NSMCE1, NUAK1, NUP153, ODF2L, OR6C2, OTC, OXLD1, PA2G4, PCBP2, PDHX, PDK4, PHTF2, PIDD1, PIGF, PIK3R3, PKD2, PMP2, PRAG1, PRNP, PRPS1, PSENEN, PTP4A2, PTPRJ, RAP1GDS1, RBAK, RBM24, RFFL, RHBG, RHOA, RMND5A, RNF217, RPF1, RPS10, RPS9, RRAD, RRM2, RXRA, SAA2, SAP18, SERPINB7, SGK1, SLPI, SMC3, SPG11, SRP14, SSR3, STMN1, TCEA1, TERF2, TGIF1, TIPARP, TMEM143, TMEM167B, TNFRSF10D, TNFRSF12A, TOR3A, TPBG, TRAFD1, TRAPPC13, TRAPPC2L, TRIM14, TTC28, TUBA1C, TYW5, UBE2B, UBE2R2, UBE2T, UPK1B, WRN, ZNF207, ZNF280C, ZNF33B, ZNF688

Column: 1476-4598-12-70-S6.xlsx-c2_all_v3_1_symbols_7ARACNE_FAe-Unnamed_414
Genes (204): AAGAB, ACADL, ACLY, ACOT9, ACTN4, ACTR2, ADAMTS18, ADCY8, AGPS, AKAP1, AKAP12, ALPK3, AMD1, ANO4, ARHGAP4, ATP6V1H, BAK1, BTAF1, C14orf119, C1S, C2orf69, CAD, CCDC28A, CCDC86, CCHCR1, CCL13, CCND1, CCNL1, CCT7, CD274, CDC50A, CENPV, CEP295, CHMP4C, CNOT2, COL4A5, CORO2A, COX6A1, CSTF2, CXCL12, DCBLD2, DCLRE1B, DDB2, DDX59, DGCR2, DHX34, DIS3, DLG1, DLGAP5, DNAJB2, DNAJC2, DRAM1, DUOX1, DUSP4, DUSP6, EFEMP1, EHBP1, EIF5B, ELOVL2, EMILIN3, EPRS1, F7, FANCG, FEZF2, FGF7, FOXM1, FRAT2, G0S2, GABRG1, GARRE1, GBP1, GEMIN7, GFM2, GINS1, GIPC2, GIT2, GMCL1, GOLGA2, GPC1, GRIA1, H2BC5, HBP1, HDAC2, HS3ST6, HSD17B4, HSPE1, IGFBP3, IL13RA2, IRF2BPL, KCTD10, KRT81, LAMTOR2, LIMK1, LPL, LY6D, LYN, MADD, MAGED2, MAPK9, MED7, MERTK, MFAP2, MFHAS1, MGST3, MKI67, MRM1, MRPL33, MRTFA, MSL1, MSMO1, MTAP, NFKBIB, NHSL3, NPNT, NPSR1, NUCB1, NUMB, OPRM1, OR13G1, OR6C4, ORC5, PFDN6, PGCKA1, PGM2L1, PHTF2, PHYH, PIK3IP1, PITPNC1, PITPNM2, PKP2, PLPP5, PPIG, RAB1A, RAB43, RAB6C, RAG1, RANGAP1, RAPGEF3, RCC1, REEP5, RELA, RGL2, RHCG, RORC, RPN2, RPS25, RSRP1, RYR3, S100A3, SALL2, SCRN1, SEC23IP, SEC62, SEPHS1, SERINC2, SGPL1, SHMT1, SLC12A6, SLC37A2, SLC44A2, SMARCA4, SMC5, SMIM15, SNAP29, SNRPD2, SORT1, SOX4, SSU72, ST8SIA4, STARD4, SUPT6H, TAGLN2, TANK, TCF19, TCTN2, TGFBR2, TM9SF1, TMED5, TMEM109, TMEM128, TMEM45A, TNN, TNS1, TRIM2, TRMT13, TSKU, UBE2D1, UBE2D2, UBE2S, UCP1, UFSP2, UQCC4, VMP1, WWP2, XRCC5, YY1, ZBTB18, ZBTB44, ZFAND2A, ZNF367, ZNF91, ZPBP2, ZSCAN10, ZSWIM8

Column: 1476-4598-12-70-S6.xlsx-c2_all_v3_1_symbols_7ARACNE_FAe-Unnamed_415
Genes (201): ABCA1, ACAA2, AGO2, AGXT, AHCY, AKIRIN1, ANTXR1, AP3S2, APEH, APOBEC3F, AREL1, ARFIP2, ARHGAP4, ARHGEF17, ARLN, ARPC3, ATP5PD, ATPAF2, BCL2L14, BIVM, BLCAP, BLTP2, BMP4, BMPER, BORCS7, C11orf24, C1D, C1QL2, C6orf120, C6orf62, CALU, CAMK2N1, CBX3, CBX5, CCL20, CCRL2, CCT5, CDC45, CDK9, CFL2, CHAC2, CLCNKB, CLK2, COA1, COL7A1, CPSF6, CREBL2, CRIM1, CRYGC, CTSB, CTSD, CUL2, CWC27, CYP46A1, DCAF1, DEFB103A, DKK1, DNTT, DOK1, ECI2, EDNRA, EFEMP1, EIF2B2, EPN3, EXOSC1, FABP5, FADD, FAM193A, FEZ1, FGF9, FOS, FOXF2, FZD10, GABRP, GALNT3, GAS2L1, GJA1, GNG2, GNPNAT1, GPR150, GPS1, GSDME, GSTM1, H4C3, HAGH, HELZ2, HERC6, HRAS, HSD17B12, HSPA1A, HTR6, IFRD1, IGSF5, IMPA2, ITGA2, JAML, JRK, KCNK4, KCNN4, KCNS3, KDM8, KIFAP3, KLF5, KLF6, KLHDC3, KLHL13, LAMC3, LARP7, LIMCH1, LIMK2, LRP12, LRRC20, LUM, MAL2, MAP7D1, MAPK1, MAPK14, MCFD2, MED4, MMD, MT2A, MTSS1, NAE1, NCBP2, NIPAL3, OGG1, OLFM1, OR56B1, OR8S1, OTOP2, P2RX5, PABPN1, PCYT1A, PDS5A, PGM1, PGRMC2, PHLDA2, PHLDB1, PIR, PKIG, PLG, PLK2, PNLIPRP1, POLE, PPP1R12A, PPP2R5A, PRDX3, PSMD14, PSMD6, PSPC1, PTGS2, QPCT, RAB9B, RAC2, RAD51AP1, RALB, RCAN3, RGS4, RHOB, RRAS, RSF1, RTN4, SCO2, SCYL2, SEPTIN2, SGCB, SIPA1L1, SIVA1, SLC25A33, SLC9A2, SNCA, SNCG, SPC25, SQSTM1, STAT6, STK17B, SYNJ2, SYT10, TBC1D17, TCEA2, TEX261, TIMP3, TLN1, TMEM245, TMEM63C, TNFRSF21, TPT1, TTC1, TVP23B, UBAC1, UBE2D2, UBE2D3, USO1, VAMP7, VIPR2, VIT, WDR6, ZBTB26, ZBTB34, ZNF230, ZNF638

Column: 1476-4598-12-70-S6.xlsx-c2_all_v3_1_symbols_7ARACNE_FAe-Unnamed_416
Genes (200): ABCG2, ACKR3, AGTR1, AHCYL1, AKR1B1, AKR1C3, AKTIP, ANKRD33B, AQP5, ARMCX1, ASRGL1, BACH1, BAZ1B, BBOX1, BCAR1, BCL11A, BEX4, BIRC5, BRAF, BRSK2, CAAP1, CALR, CCR1, CCT6B, CD24, CD63, CDC6, CDK1, CDK9, CFLAR, CHI3L1, CLCN5, CLDN3, CLEC14A, CLIP3, CMTR1, CRY1, CTNNB1, CTSA, CYB5R2, DCBLD2, DDIT4, DFFB, DGAT1, DNAL1, DRAM1, DUSP7, EEF2K, EFNB2, ELP3, FAM114A1, FASLG, FN1, FOXN3, FXR1, GABRA2, GDF3, GPD1, GPR84, GTPBP1, H2BC21, HERPUD2, HOPX, HOXB7, HSPB8, ICAM1, ID1, IPO11, ITM2A, ITPRID2, KIF4A, LAMP2, LEF1, LY6E, MALSU1, MBD2, MBL2, MCM3, MEF2A, MEIS2, MGRN1, MIS18BP1, MMP3, MRC2, MRPL11, MRPL28, MUC2, MYEOV, NCALD, NCAPH2, NEDD9, NEK2, NEMP1, NPPB, NR4A2, NUDT5, OR6S1, OVOL2, PALM, PAQR8, PDGFRB, PDXP, PECR, PEPD, PFKM, PICK1, PIM3, PLEK2, PLIN2, PMPCA, PNMT, POLR1H, POU3F1, PPP1R11, PPP1R14B, PRPF6, PRR15, PUM3, PXDN, RAB1B, RABGGTA, RBM8A, RDX, RECQL, RFTN2, RHBDD2, RHOB, RHOV, RIOX2, RNASEH2A, RNF149, ROCK1, RPL19, RPL22L1, RPL27A, RPP25, RPS21, RRM2, RUNX1T1, S100A9, SANBR, SAP30BP, SELENOI, SELL, SEMA6A, SEPHS1, SEPTIN6, SERPINB1, SH3RF1, SLC11A2, SLC12A4, SLC35D3, SLC38A1, SLC38A4, SLC6A1, SLC7A5, SLC9A1, SLC9A5, SLK, SNRPG, SNX8, SORL1, SOX7, STON1, STRN3, STX1A, SUV39H1, SYNE1, TAB3, TBC1D31, TENT5C, TES, THBS4, TIAL1, TIFAB, TIMM9, TM7SF3, TMED7, TMEM171, TNFSF11, TRIM14, TRIM2, TST, TTK, TUBA1C, TWF1, UBB, UBE2D3, UBE3A, UPP2, VDAC3, VTCN1, WNT4, WNT9B, WTAP, YKT6, ZC3H13, ZNF107, ZNF26, ZNHIT2

Column: 1476-4598-12-70-S6.xlsx-c2_all_v3_1_symbols_7ARACNE_FAe-Unnamed_417
Genes (205): ACER3, ACTG2, ADI1, AKAP1, AKAP10, ALMS1, AMIGO2, ANKRD11, ANTXR2, APOA2, AQP5, ARSH, ART1, ATRAID, BCCIP, BLTP2, BLVRB, C1RL, CA3, CBX5, CDC20, CDC42, CDC50B, CDK2AP2, CDKN2AIP, CHST11, CHST14, CLC, CLPP, COL22A1, COL4A1, COL9A1, CSF1, CTU1, CXCL14, CYP11B1, CYRIB, DBNDD2, DCAF1, DCAF8, DDIT4, DDX1, DEFA4, DEGS1, DEPP1, DGKB, DNAJB4, DNAJB6, DNMT3A, DOP1B, DPYSL2, ECT2, ELOVL3, EMC2, EMILIN3, EPHB6, ETV3, ETV5, F2RL1, FAF1, FAM217B, FASTKD5, FBXL8, FDFT1, FRMD4B, FTCD, FYCO1, GABBR2, GABRD, GALNT18, GAPDH, GAS2L3, GLRA2, GLYAT, GNA14, GNL2, GSK3B, HACD4, HESX1, HHAT, HMMR, HNRNPC, HOXA3, HSPB7, IFRD2, ITGA3, ITGB1BP1, ITM2C, KCTD20, KIF15, KIF18A, KLHL41, KLHL8, KXD1, LDHA, LGALS3, LRR1, LSM4, LTBR, LZTFL1, MAPRE2, MCF2, MDN1, ME3, MEAK7, MED13L, MIA2, MOSMO, MPZL1, MRPS12, MTHFD2, MYCN, NCAPG, NCBP3, NEDD9, NFIL3, NFYA, NMU, NPIPB3, NUB1, NUCB2, NUTF2, OR6F1, PAFAH1B1, PAICS, PCNX3, PDE2A, PDLIM2, PIGZ, PLAT, PLD1, PLEKHM1, PLXDC1, PNISR, POLH, POU3F2, PPDPF, PPP4R1, PRXL2C, PSMB5, PSMD1, PTGER4, RAB12, RAD51, RASL12, RBBP7, RECQL4, RGS17, RHOC, RINT1, RMI1, ROR2, RPL9, RRAGA, RUVBL2, SALL3, SCHIP1, SELENOP, SEMA4B, SEPTIN6, SERPINA1, SERPINA9, SFTPC, SHISA2, SLC12A6, SMAD4, SNX16, SOAT1, SPIRE1, SPOP, SRGAP2, SRP9, STAT6, STC2, TARBP1, TCEAL4, TGFBR3, TIMP3, TMEM63B, TMIE, TMX4, TNFRSF1B, TOP2A, TRIM28, TRIM41, TRMT10A, TRMT1L, TTL, TUFT1, UBAP2L, UBE2E1, UNC5B, UPB1, USP1, USP4, VPS13A, WIPI1, WNT5A, WWOX, ZNF140, ZNF177, ZNF195, ZNF277, ZNF28, ZNF326

Column: 1476-4598-12-70-S6.xlsx-c2_all_v3_1_symbols_7ARACNE_FAe-Unnamed_418
Genes (200): AARS1, AASDH, ACAA1, ACSL5, ADAMDEC1, ADGRF5, AHCYL1, ALDH3B1, ALDH6A1, ALOX5, ANKRD39, ANXA3, APC, AQP3, ASNS, ASRGL1, ATF4, ATP13A3, ATP23, ATP2B1, ATP5PF, ATP6V0E1, ATXN7L3B, B3GNT5, BHLHE22, BHLHE40, BRAP, BRD3OS, BRIX1, BRWD1, C1GALT1C1, C1orf174, CASP8AP2, CATSPERZ, CAV1, CCDC77, CCNA1, CD200, CD46, CDC25A, CDC42BPA, CHD4, CHMP1B, CHUK, CKS1B, CLDN12, CLNS1A, COMMD8, CORO7, CTNS, CTR9, CYP1B1, DDX6, DKK3, DOCK8, DPY19L2, DUSP2, DUSP5, DVL3, EHBP1, EIF4E2, ELOB, EMILIN3, ETF1, F10, FARSB, FASTKD1, FBLIM1, FBXL14, FGF5, FNTB, FOLR1, GPR171, H2AC1, HNRNPD, HTR3E, IFIH1, ITGB3, ITPR1, IVD, KIF18B, KLHDC2, KRT8, L3MBTL3, LACTB2, LGI3, LIN7C, LY75, MAB21L2, MAP4K1, MFAP5, MKRN1, MRGPRF, MRPL9, MST1, MYCBP, MYCBP2, MYOF, NCAPH2, NFIA, NID1, NOL7, NPR3, NUCKS1, NUP43, OARD1, OAS2, OGDH, OR14K1, OR6B2, OXSR1, PCCB, PCDH18, PCGF2, PCOLCE, PDCD4, PHACTR2, PHB2, PKIA, PLXNA3, PNMA1, PNO1, PNPLA4, POP7, POU3F1, PPP1R16B, PRIM1, PRKCA, PRTN3, PTPRB, RASSF1, RBL2, REEP4, RFC2, RHOBTB3, RIPOR2, RNF121, RNF4, RPL22, RSPH1, RUVBL1, SCOC, SEC24A, SFRP1, SGCB, SHC1, SHE, SLC15A1, SLC25A1, SLC2A11, SLC35A2, SLC35A3, SLMAP, SMAD3, SMAD7, SPAG1, SREK1, SS18L2, ST6GALNAC3, SYN1, SZRD1, TACC1, TASL, TCTA, TEKT4, TELO2, TGFB2, TGFBR2, TGS1, TIAM2, TMED7, TMEM131, TMEM44, TPPP3, TRIM5, TTC27, TUBE1, TYSND1, UBE2E2, UBFD1, UBXN2B, UPP1, UQCRQ, USP21, VSTM1, VWA5A, WDR33, WDR4, WDR74, WDR86, WIPI1, WRN, YTHDF3, ZCCHC14, ZCCHC24, ZDHHC5, ZMAT3, ZNF276, ZNF641, ZNF740

Column: 1476-4598-12-70-S6.xlsx-c2_all_v3_1_symbols_7ARACNE_FAe-Unnamed_419
Genes (199): AANAT, ABCA6, ABHD4, ABLIM3, ABTB2, ACOX3, ACSL1, ACSM3, AGRN, AKR1B1, ANKRD10, ANKRD28, AP4S1, API5, ATP2A2, ATP6V1E1, ATR, AXDND1, BAMBI, BCAS1, BKGD, BLNK, BRAP, BRD3, BTF3, CA3, CA9, CABLES2, CCND3, CDC25B, CDC42EP2, CDKN2C, CENPF, CEP162, CHRM3, CIAO2A, CKAP2, CLDN1, CLDN4, COBLL1, COIL, COL6A2, CPD, CPT2, CREB3L2, CREG1, CRELD2, CTSA, CYB5A, DCAF8, DDX39A, DEFB4A, DENND1A, DENND4C, DHRS3, DKK3, DLEU7, DNAJA4, DNAJC13, DNER, DPY19L1, DYNLL1, EDN1, EHHADH, EIF3G, ELOVL1, EPAS1, ESPN, EXOSC2, F2R, FBXO28, FER, FGFR2, FLT1, FMNL1, FTL, FUS, GALNT16, GBP3, GFPT2, GNAL, GPR65, GRAMD4, H2BC9, H4C4, HHLA2, HLA-DQA1, HMGN4, HMGN5, HNRNPL, HSDL2, HSPA4L, ICAM2, IDO1, IL24, IL3RA, INAVA, ING4, INPP1, KDM3A, KIAA0513, KLF7, KRT14, KRT23, LIMK2, LUZP1, LYN, MAP7D2, MARCHF6, MDM2, METRN, MPI, MRPL35, MRPL57, MVD, NCF2, NDUFS6, NUMB, OAF, OCIAD2, OPHN1, OR2W3, OR52K1, OS9, PAQR4, PCLAF, PEX1, PEX2, PHF10, PLA2G4C, PLBD2, PLRG1, PPID, PPP3CA, PRKACB, PRKDC, PSME2, PSRC1, PTPRE, PXDC1, RAD54L, RGS12, RGS2, RIC8A, RIPOR2, RND1, RPL3, RPS21, RPS6KA1, SAFB2, SEL1L2, SERBP1, SERPINC1, SGO2, SH3BGR, SHISA4, SIK1, SKA1, SKP2, SLC25A1, SLC25A10, SLC60A1, SMARCA2, SNCA, SOX14, SOX21, SPRED2, SPRY4, SRXN1, STK11IP, SUCLA2, SUCO, SUDS3, SWAP70, SYBU, SYNGR2, TASP1, TIE1, TIGAR, TIMM44, TMEFF1, TPGS2, TRIM28, TRIM8, TROAP, TSEN15, TSPAN12, TSPYL2, TTC33, UBE2G1, UPF2, VPS52, VWA7, WSB1, YIPF6, ZCCHC14, ZFAND5, ZFP37, ZNF264

Column: 1476-4598-12-70-S6.xlsx-c2_all_v3_1_symbols_7ARACNE_FAe-Unnamed_420
Genes (200): ACOX1, ADGRE1, ADGRF5, ADRA2A, AGER, AIMP1, ALAS1, ANKRD11, ANLN, APIP, ARID1A, ARNT, ARRDC3, ATRX, BACC1, BAG2, BIK, BIN1, BLTP3B, BMAL1, BOLA3, BST2, BTBD19, BTG1, CASZ1, CAV2, CAV3, CCL20, CCND1, CCT7, CD69, CD81, CDC25C, CDC45, CDCA3, CDCA7L, CHRNA5, CITED2, COL14A1, COMP, COPS4, CSRNP2, CSRNP3, CXXC1, DCLRE1C, DDX21, DHX9, DNAH3, DNAJC3, EEF1A1, EIF2AK2, EOLA1, EPHA2, EPS8L1, FBXL7, FCGR2A, FGFR1, FHIP2A, FKBP2, FMN1, FUBP1, GADD45GIP1, GLRX, GLUD2, GNA13, GPC3, H2BC12, H4C8, HEATR6, HJURP, HMGB3, HSPA4, IER2, IGFBP1, IL18, IL1RAPL2, INHBB, INVS, ISYNA1, KAT7, KCNN4, KIF11, KIF18A, KIF22, KRT16, KRT31, LAMB3, LCLAT1, LDLRAD3, LGALS2, LGR4, LIG3, LIN7A, LPCAT4, LTA4H, LY6G6C, MAP3K7CL, MAT2B, MCCC2, MCM2, MCM6, MDH2, MDN1, MED6, MEF2A, MPDU1, NDUFAF1, NDUFV2, NFIB, NIPSNAP2, NPY1R, OGA, OLFML2A, OR2T3, OR52I1, OSBP2, PAFAH1B1, PAPOLA, PARM1, PCLAF, PDGFRB, PEA15, PIK3CB, PIK3CD, PLPP1, POC1B, POGLUT3, POLR2A, PPL, PPP1R2, PPP5C, PROS1, PRPSAP1, PRRG4, PTBP3, PTPN13, PYY, RAB31, RAD21, RAI14, RARG, RBM41, RGS10, RHEBL1, RHOQ, RNF181, RPE65, RTL6, S100A14, SAP30L, SCEL, SEC61A1, SEMA3A, SEPTIN2, SFXN3, SGMS2, SH3BGRL3, SIAE, SLC25A10, SLC25A11, SLC43A3, SLC7A11, SLITRK4, SMARCA2, SNCA, SOCS4, SOCS6, SPPL2A, SREK1, SSTR3, ST14, SUGT1, SUPV3L1, TAF1D, TAFA2, TANGO2, TAP1, TBKBP1, TCIRG1, TFPI2, THBD, TLK1, TMEM163, TMEM170B, TMOD2, TMTC2, TMTC4, TNC, TNFRSF10D, TTC33, TTC39C, UBE2G2, UBE2H, UHRF1, UQCRB, UTP14A, WDR75, ZBTB42, ZNF362, ZSCAN12

Column: 1476-4598-12-70-S6.xlsx-c2_all_v3_1_symbols_7ARACNE_FAe-Unnamed_421
Genes (192): ABCA8, ACTB, ACTR1A, ADAM8, ADAMTS5, ADCY10, AHNAK, AKR1B10, ALDH16A1, ALG13, ANO6, ARNT, ARPP19, ATP6V1E1, ATP8A1, B2M, BLID, BSG, C1QL4, C1R, C3, CAPZA1, CBX1, CD226, CDC27, CDC40, CEMIP, CLINT1, COTL1, COX10, CPT1A, CSN3, CTSC, DCAF10, DDX4, DEDD, DHRS7B, DHX15, DNAJC17, DVL3, DYNC2H1, DYNLRB2, EGLN3, EIF5A2, ELOF1, ELOVL2, ENAH, ENDOD1, EOGT, ESF1, ESM1, ESR1, FBXL15, FKBP9, FRRS1, GALNT3, GCH1, GMDS, GRINA, GRK2, GSKIP, H2BC12, HAGH, HBP1, HHAT, HHEX, HIBADH, HLA-DOA, HLA-DPA1, HMGB2, HNRNPA1, HOXD8, HSD17B11, HSP90AA1, IARS1, IFIT1, IGSF21, IMPA1, IRX5, JAM3, KIF4A, KLHL21, LAMA2, LAPTM4B, LETM2, MAP1A, MAST3, MDFIC, MED17, MEF2C, MRPS16, MSH5, MT1G, MTIF2, MTOR, MTSS1, MYL7, MYNN, NAMPT, NCK2, NECTIN2, NFE2L2, NME1, NNAT, NOP58, NOSTRIN, NUDT11, OR10R2, OR51D1, OSBPL6, OSTM1, P4HA1, PAH, PDCD4, PDGFC, PDLIM7, PDPN, PFN2, PGAP3, PGD, PHLDA1, PI15, PKIG, PLCH1, PLP2, PLPP2, PNRC1, POU4F2, PPDPF, PPIC, PPP1R2, PRELP, PRKACB, PRKCD, PRPF40A, PSMF1, PTBP3, PTK2, QSOX1, RAD51D, RAP2B, RERG, ROCK2, RP9, RRAGD, SACK1F, SAFB, SCAMP3, SERPINE2, SH2B1, SH3YL1, SIPA1L1, SKIL, SLAMF8, SLC6A8, SLIRP, SLIT1, SNCG, SOD3, SORT1, SPOCD1, SPON2, SRPX, SRSF11, STAT2, STAT5A, STIP1, STK35, TAF4, TATDN1, TCEA3, TEF, TIMM8A, TLX2, TM4SF1, TMEFF1, TMEM126A, TMEM174, TMEM41B, TOMM5, TPMT, TRAM2, TRAPPC4, UBE2H, UBXN1, USP13, VTA1, WWC1, XPO1, ZBTB25, ZNF561, ZNF721

Column: 1476-4598-12-70-S6.xlsx-c2_all_v3_1_symbols_7ARACNE_FAe-Unnamed_422
Genes (197): ABCA6, ABCB7, ACBD3, ACTC1, AKAP13, ALKBH6, ANKRD46, APEX1, APOD, ARHGAP12, ATAD2, ATP13A2, ATP6V0A1, ATPAF2, BARX1, BCAP31, BCL2L11, C5orf47, CALCRL, CALM1, CAPZA2, CAVIN3, CCNB1IP1, CCND1, CD70, CDH13, CDKN2B, CEND1, CHD4, CHTOP, CIAO1, CKS2, CLEC4E, CMSS1, CNBP, CNGA3, CPNE3, CRABP2, CTAGE9, CXCR4, CYP26A1, DAB1, DCUN1D5, DDX11, DGCR6, DIPK1A, DLAT, DNAJA4, DNAJC10, DRAM2, EIF2AK3, EIF3K, EML3, EMP1, EPB41L2, EPCIP, ERMAP, ESYT1, FAIM2, FAM135A, FANCF, FERRY3, FHL1, FOSL1, FOSL2, FUNDC2, GDAP1, GJB3, GLI1, GPER1, GRM4, GRPEL2, GSK3A, GTF2IRD1, H2AC25, H3C3, HADHB, HDGF, HMGB3, HMOX1, HOXA10, HOXB3, HPCAL4, IFNAR1, IGLON5, INSIG1, IRAK3, IRF5, KCNQ1, KIRREL3, KLHL41, LBP, LURAP1L, MAGT1, MAOB, MAPK1, MCFD2, MCM6, MEFV, MERTK, METTL3, MGLL, MIER1, MMP1, MOB4, MRM3, MRPL19, MS4A6A, MSRB2, MST1R, MYH11, MYO1B, MYO5A, NAP1L3, NBR1, NDC80, NDUFA11, NKTR, NLGN4X, NLRP3, NR1H3, OR2T29, OR52A5, PAPPA2, PCCA, PCLAF, PEX19, PGAP4, PHACTR2, PLA2G2F, PLAU, PLEKHS1, PLIN2, PLPP3, POLR1C, PPIP5K2, PRC1, PRNP, PRPF40A, PRR5-ARHGAP8, PTPRZ1, PUM2, RASSF2, RBBP9, RBCK1, REC8, RHBG, RHOA, RPL37A, RPS15, RPS16, S100A7, SCARA5, SCARB1, SCN5A, SEMA3F, SENP2, SERPINE1, SIMC1, SKA2, SKAP2, SLC25A11, SLC2A3, SLC31A2, SLC44A1, SLC4A1AP, SLC6A17, SMURF2, SORBS1, SPAG16, SPTLC1, SRP19, SSBP4, SULT1C2, TCAF1, TCF3, TCP10L, THUMPD2, TMEM216, TMPRSS4, TNNT1, TP53BP2, TRMT5, TRPM1, TSKU, TSSK3, TUBGCP3, TXNDC12, UBE2L3, UBR4, VPS54, WWTR1, ZFPM2, ZNF32, ZNF654, ZNF697, ZNF784

Column: 1476-4598-12-70-S6.xlsx-c2_all_v3_1_symbols_7ARACNE_FAe-Unnamed_423
Genes (195): ABCB11, ABHD4, ACAA2, ACLY, AGT, AKR1C1, ANLN, AQP9, AREL1, ARFGAP2, ARHGEF28, ARID5B, ARL10, ATF2, ATOX1, B9D1, BBLN, BEX1, BEX3, BRCA2, BRWD1, BTG3, C9orf40, CC2D1A, CCL2, CCL4, CDT1, CEPT1, CGB7, CHI3L1, CHRDL1, CNN3, COL1A1, CRTAP, CTCF, DAP, DDAH2, DDIT4, DGCR8, DIAPH3, DOCK7, DRG1, DZIP1L, ECI1, EFHD2, EZH2, F2R, FBXL6, FEZ1, FKBP1A, FKBP2, FNTA, FOXO3, FOXP1, G3BP2, GCLC, GFPT2, GGT5, GIGYF2, GJB2, GOLPH3, GOSR1, GOSR2, GPD2, GPX8, GTF2E1, H3C1, HEATR5A, HMCN1, HSD17B11, HTATSF1, ID2, IFFO1, IFI44, IFIT1, IL24, INHBE, INPP1, INSIG2, IRF9, ITGB1, JSRP1, KHSRP, KIF1C, KIF23, KLF12, KLRC4-KLRK1, KRT15, KRT33B, L3MBTL2, LALBA, LAMC3, LHFPL2, LMCD1, MALT1, MAN2B1, MANEA, MAP1LC3A, MAP3K1, MAP3K14, MATN2, MAU2, MCM4, MDH1, MIMS2, MRPL35, MTPAP, MYL6B, MYPOP, NAE1, NANOS1, NCAPD2, NIPSNAP2, NR2F1, NUP35, OR51B6, OR6V1, PAFAH1B3, PANK2, PDIA6, PEX7, PHLDA2, PLD2, PLIN1, PNRC2, POLD4, POLDIP2, POLR1B, POMK, POP5, PPFIA4, PRRC2C, PRRX2, PSMD11, RAB3A, RAB3D, RAB7A, RAD1, RFLNA, RGP1, RHBDD1, RIPOR3, ROR1, RSPO4, SC5D, SCAF11, SCAF8, SEC63, SERPINA12, SESN1, SGMS2, SH3GLB1, SHLD2, SLC22A23, SLC25A4, SLC28A2, SMAGP, SOSTDC1, SOX9, SPDEF, SPIB, SPOP, STK40, STX18, SUPT16H, SYF2, SYT11, SYT7, TAF5, TBCE, TBXA2R, TCEANC2, TEAD1, TGFA, THUMPD3, TMEM130, TMEM165, TMPO, TRIB1, TRPM7, TTC22, TUBG1, UBE2E3, UBE2N, UBE2W, VEGFC, VPREB3, WNT7A, ZBTB12, ZNF134, ZNF207, ZNF655, ZNF74, ZNF804A, ZNRF4

Column: 1476-4598-12-70-S6.xlsx-c2_all_v3_1_symbols_7ARACNE_FAe-Unnamed_424
Genes (195): ABHD14B, ABT1, ACAA1, ACAD8, ACOT13, ADAMTS15, ALPL, ARHGAP12, ARL4D, ARMC9, ATF2, ATP5MK, AZU1, B4GALT6, BATF3, BET1L, BHLHE40, BICD2, BIN2, BMI1, BMP2K, BUB1, C1orf74, C2CD4C, CABCOCO1, CCDC127, CD151, CD38, CDC25A, CDK1, CKB, CLDN12, CLIP3, COPS8, COPZ1, COTL1, CPXM1, CREB3L4, CSGALNACT2, CSRP1, CYP26B1, DCAF1, DCHS1, DCK, DLGAP5, DNAJC9, DRAM1, DSE, DST, DUSP2, DZIP1, ECT2, EEF1AKMT3, EFNA4, EFTUD2, EGFL6, EHBP1L1, EIF5, EPHB4, FANCG, FBXL7, FLNA, FOXO1, GABARAP, GALM, GNG11, GOLGA4, GPR37, GRK3, H1-4, H3C4, HAS2, HEXIM1, HMGCS1, HMX2, HNRNPC, HNRNPL, HPRT1, HSD17B12, HSF2, HSPA9, ID3, IFIT1, IFIT2, IGDCC4, IGF1R, IGF2BP2, IL11RA, INPP4B, INSIG1, ISG20L2, KAT7, KCNA1, KLF7, KLK10, KLRC3, KLRK1, KRT12, KRT32, KRT83, LACTB2, LAMP1, LDLRAD3, LIN7B, LPCAT2, LYZL4, MAP3K2, MAP3K3, MAPRE1, MATCAP2, MCL1, MCM4, MCM8, MEGF9, MLH3, MTPAP, NAGPA, NCOA1, NCOA6, NR4A1, NRIP1, NUDT4, NUS1, OAS1, OGFRL1, OR2A12, OR51M1, OSBPL10, PADI4, PARP14, PBX3, PCDHAC2, PCYT1A, PDE6D, PDS5A, PDZK1, PIGR, PLS3, POLRMT, POU4F3, PPP3CB, PRPF6, PSMD3, PSME1, RANBP9, RASAL2, RBM25, RBM8A, RIMOC1, RNF103, RNF32, RNF4, RPS21, S100P, SAMD9, SCAPER, SCTR, SLC31A2, SLC35G3, SLC6A8, SNAI3, SORCS1, SPMIP6, SRGN, STK40, SYCP2, TADA2B, TAL1, TANK, TBC1D2, TBC1D4, TCEAL8, TIMMDC1, TLR2, TMEM200B, TMPRSS15, TOM1L2, TTC4, TUBB2A, TUT7, TXNRD2, UBE2V2, ULK1, UNC45A, UPP1, USP10, VCP, WNK4, WNT3, ZDHHC13, ZDHHC17, ZEB2, ZFP91, ZNF10, ZNF704

Column: 1476-4598-12-70-S6.xlsx-c2_all_v3_1_symbols_7ARACNE_FAe-Unnamed_425
Genes (195): AATF, ACACB, ACP5, ADCK2, AHCYL2, AHR, ALAD, AMBP, AMPD1, APBB1IP, APCDD1, APEX1, APLN, ARHGEF6, ARMCX6, ATP5F1E, AUTS2, BCKDHA, BCL11A, BICRAL, BNC1, BRD3, BTG2, C12orf43, C3orf52, CADM1, CALM1, CCR5, CD226, CD276, CEACAM3, CENPF, CHDH, CHML, CHST8, CIITA, CKS2, CLP1, COA7, CORO1A, CSF2RA, CX3CL1, DAG1, DCBLD1, DERA, DGAT1, DGKE, DHRS7, DMPK, DNAH12, DNAJA1, DNAJC22, DPY30, DTHD1, DUOXA1, EEF1A1, EFNB3, ELN, EMILIN2, EPHA7, EPHX3, ERAP1, FAM219B, FASTKD2, FBP1, FECH, FHL3, FHOD1, FMNL3, FOS, G3BP2, GAB2, GIN1, GOLGA4, H2BC11, H3C3, H4C8, HAT1, HMGB1, HNF4A, HSD17B11, HTATIP2, IFITM1, IFT81, IGFBP2, IGSF3, IKZF5, ITK, JMJD8, JUND, KCND3, KCNH3, KDM5B, KLHL21, KLHL31, KLRC2, KRT80, LARP1B, LCN2, LMNA, LPAR2, LRATD2, LSP1, LTV1, LYPLA1, MAP4, MAVS, MEA1, MIOS, MN1, MSH2, MTX2, MYO1C, NAGK, NDFIP2, NDUFB8, NDUFV3, NPIPB3, NR3C1, NR4A1, OR2A1, OR51Q1, PAK2, PANK4, PDK4, PHB1, PHF14, PHF2, PIGP, POP4, PRPF4, PRSS35, PSMA4, PSMC5, PTGFR, PTGR1, RAPGEF1, RBM8A, RBMS3, RECQL4, RETSAT, RGS10, RPN1, RPRD1A, RSU1, SAAL1, SCPEP1, SDHAF4, SDHB, SECTM1, SERPINB1, SERPINB9, SETD9, SH2D3A, SH3GLB2, SIPA1L3, SLC15A1, SLC25A29, SLC28A3, SLC2A1, SLC43A3, SLC49A4, SLC67A2, SMIM3, SOAT1, SOD1, SP6, SRGAP2C, SRM, SWAP70, TAX1BP3, TBC1D24, TEAD4, TEDC2, TENM1, TENT5A, THAP1, TMEM14C, TNFAIP3, TRABD, TSPAN2, TSPAN6, TYK2, UBASH3B, UBE3A, UBLCP1, UQCRC2, VEGFC, WDR74, WDR76, WEE1, WNT5B, XIRP1, ZC2HC1A, ZNF362

Column: 1476-4598-12-70-S6.xlsx-c2_all_v3_1_symbols_7ARACNE_FAe-Unnamed_426
Genes (191): ABCC3, ABCG2, ACTC1, ACVR2B, ADAMTS12, ADAMTS5, ADCY7, AGPS, AIDA, AKAP14, AMIGO1, ATP5PO, BCDIN3D, BCL2L11, BLTP1, BRWD1, CBFB, CCDC77, CCDC85B, CCK, CCM2, CDC23, CDC6, CDK1, CEBPB, CHEK2, CHST3, CIBAR1, CKS2, CLIC5, CNTN2, CPEB4, CREM, CSNK1E, CYP2B6, CYP7B1, DDX21, DGAT1, DIMT1, DPH2, DTX2, DYSF, ERBB3, ERBB4, EXOG, FAM114A1, FAM171A1, FERMT1, FOXF2, FOXO4, FYN, GK3, GM2A, GMFB, GPR183, GPRC6A, GPT2, H3C6, HADHB, HAS3, HEATR5A, HESX1, HK1, HLA-B, HOXA9, ID1, IFRD1, IFT70A, INSIG1, IRF8, IRX4, ISG20, KIF2A, KLC4, KLRC1, KRT84, LDLRAD3, LPCAT3, LPL, LRRC56, MAK16, MAT1A, MCMBP, METTL8, MIB1, MLH1, MNDA, MR1, MS4A2, MSI2, MT1X, NCOA6, NDRG4, NDUFA9, NFYB, NIBAN1, NKX1-2, NME1, NPTX2, NRP1, NTHL1, NUP107, OAS2, ODC1, OR51I1, OTOS, PA2G4, PAPOLG, PAX5, PDCD5, PER3, PFKFB3, PIR, PITPNA, PLLP, PLSCR1, PPP1R3A, PPP3CA, PPP3R1, PRKACB, PTGDR, PXN, QRFP, RAC2, RAP1GAP2, RASL11A, RBM10, RECQL, RNF13, RNF130, RTCA, RUNX1T1, S100A9, SAMD4A, SASS6, SCD, SEC62, SFMBT1, SGK1, SGMS2, SLC25A3, SLC25A36, SLC4A3, SLC5A3, SLC6A1, SLC7A11, SLITRK5, SND1, SNRPB, SOCS3, SOX11, SPTBN2, SSNA1, STMN1, SWAP70, SYNGR2, SYT13, TACC3, TAF1, TAP1, TAS2R3, TEX9, THAP7, THBS3, TIMM10, TIPARP, TM6SF1, TMEM109, TMEM245, TOPBP1, TRAM2, TRIM36, TRIP13, TSPAN12, TSPAN7, TSPAN9, TTC1, TYMS, UBE2G1, UBQLN4, USP33, UST, VASP, VLDLR, WDR82, WRAP53, XPR1, ZMAT3, ZNF112, ZNF706, ZNF805

Column: 1476-4598-12-70-S6.xlsx-c2_all_v3_1_symbols_7ARACNE_FAe-Unnamed_427
Genes (191): ABCA7, ADAMTS16, ADORA3, ALOX5AP, ALOXE3, AP1S2, APEX1, AREG, ARL4D, ART3, ASXL1, ATG16L1, ATP6V0A2, ATP6V1E1, B2M, BAMBI, BIK, BLM, BNC1, BRCA1, BTG1, CALU, CANX, CD46, CDKN1B, CDS2, CHD1, CLTC, COA8, CRACDL, CSMD3, CSRP3, CSTPP1, CUL3, CYP2C8, DCBLD1, DDX18, DIAPH3, DICER1, DPY19L1, DSTN, DYRK2, ENTPD7, EPB41L4B, F13A1, FBL, FBXO39, FBXW2, FHL3, FIGNL2, GART, GGH, GLIPR1, GPM6A, GPRC5D, GTF3C1, H1-0, H3C11, HDAC10, HIBADH, HIVEP2, HS1BP3, HSD3B1, HSPA4, IFI35, IL1B, IL27RA, ILF3, ISG20, JARID2, JUP, KBTBD6, KIF4A, KRT71, LAGE3, LDHA, LGALS3BP, LGTN, LMNTD1, LSAMP, MAP3K8, MAPKAPK5, MED17, MFN1, MMAA, MMP2, MRC1, MRPL47, MS4A3, MSH4, MSRB1, MTHFD1, MTOR, MYB, NAMPT, NCOR1, NDUFB5, NDUFS8, NET1, NF1, NHLH1, NLGN2, NRXN1, NTNG1, OR1J1, OR51I2, OXA1L, PALM2AKAP2, PCGF5, PDE4A, PDLIM2, PDXP, PFKP, PHF5A, PIGS, PLEC, PLK3, PNPLA7, POM121, PPIC, PRDM2, PROSER1, PTPRK, PTX3, PXDN, PZP, QPCT, RAP1GAP, RBBP8, RBM18, RBM26, REV3L, REXO2, RND1, RNF38, RPL22L1, RPL29, RUNX1, S100A9, SAP30BP, SAR1A, SCN3B, SEC13, SEC24A, SEC24D, SERINC3, SERPINB8, SGK1, SHH, SKI, SKIC8, SLC23A1, SLC25A28, SLC26A7, SLC31A2, SLC34A2, SLC35E1, SLC35E4, SLC38A6, SLC67A1, SLITRK4, SNCAIP, SNX30, SOX11, SOX4, SPON1, SPTBN1, SRRT, ST6GALNAC5, STK17A, TAB1, TAF1A, TCEA3, TFPI, TGFBI, TMEM123, TMEM176B, TMX1, TNIP1, TRAM1L1, TRAPPC2L, TRIM58, TSPAN6, TSPO, TTC23, TWSG1, UBALD2, UCP2, USF3, VAV1, ZDHHC3

Column: 1476-4598-12-70-S6.xlsx-c2_all_v3_1_symbols_7ARACNE_FAe-Unnamed_428
Genes (192): ACVR1B, ADA, ADRB3, AFF4, AGFG1, ALOX5AP, ANKRD22, ANXA4, AP3S2, APOB, ARB2A, ARFGEF2, ATP1A1, ATP1B3, ATP6V0E2, AVPI1, B3GALNT2, BAG2, BAIAP2, BET1, BLM, C1orf226, C1orf50, CCPG1, CD47, CDC14A, CDCA5, CDCA8, CDKN1B, CDR2L, CHD4, CHM, CHST7, CILP, CLCF1, CLNS1A, CRYBG2, CYCS, DDX4, DOK1, DPPA4, EBPL, EDNRA, EIF3L, EIF4A3, ELP3, EPHX3, EZH1, FAM13A, FARP1, FDXR, FGFR3, FHOD3, FLOT1, FOXO3, FRYL, FXYD7, G3BP1, GALNT5, GAN, GSPT1, GTF2B, GTF2IRD1, H3C8, HDAC9, HELZ, HIVEP3, HMGN3, HTATSF1, IFI27L2, IFT27, IGFBP2, IL10RA, IL15RA, IL27RA, IL6ST, INTS12, ITGA4, ITK, JRK, KIF19, KIF4A, KIZ, KLF10, KRT7, KRT73, LANCL2, LRRC58, LTAP1, LY86, LYPD3, MAF, MAGEB3, MBNL1, MDK, MEGF9, MET, MGP, MRPS23, MTMR1, MTPN, NCAPD3, NCOA7, NDUFA11, NDUFB2, NEUROG3, NID2, NOAZFP, NPHS2, NR1D2, ODAD4, OGFOD3, OR1B1, OR52D1, OSR2, PANK4, PAWR, PCCA, PCED1A, PCMTD1, PDHA1, PHF3, PLAGL1, PLCE1, PLPP2, PLPPR3, POLD2, PPP1R3C, PSMB1, PTPRU, RAG2, RBBP8, RGS4, RPGR, RPIA, RPS6KA2, RRM1, RTEL1, RUMY1, RYR3, SEZ6L, SFPQ, SGTB, SHISA5, SLC1A3, SLC39A4, SLC6A15, SLCO3A1, SMAD3, SNTB1, SNX1, SNX7, SORBS1, SOX9, SP1, SRSF10, ST13, STEEP1, STK25, SULF1, SUN1, SURF4, SYDE1, TARDBP, TARS2, TBC1D15, TCN1, TDRP, TMEM167A, TMEM245, TMEM8B, TMF1, TMT1A, TNPO2, TRAF5, TRMT6, TSPAN8, TXNIP, UBLCP1, UNC5C, USP6NL, VCAM1, WBP2, XPOT, YPEL1, YWHAE, ZBTB48, ZFYVE28, ZNF410, ZNF423, ZNF623, ZSCAN29

Column: 1476-4598-12-70-S6.xlsx-c2_all_v3_1_symbols_7ARACNE_FAe-Unnamed_429
Genes (189): ACKR3, ACO2, ACTB, ACTG1, ADCY7, AGTPBP1, AIDA, ANAPC5, ANKRD33B, ANXA1, APP, ARAP2, ARHGDIB, ARHGEF16, ASAH1, ATOH8, ATP5MC1, BARD1, BCAT2, BCL2L11, BSDC1, BTG1, BUB1B, BUB3, CAPS, CBX1, CCDC106, CCDC126, CCDC83, CCDC88C, CCNF, CD1E, CD7, CDK2AP1, CEBPD, CHRM5, CHST13, CHTF18, CKAP5, CTF1, DCAF8, DEAF1, DENND2A, DHPS, DNASE1L3, DNMBP, DSTN, DYNLRB1, EFNA1, EIF2S3, EML3, ERG28, ERP44, EXOC5, FABP5, FBXO10, FBXO30, FERMT1, FKBP1A, FLRT1, FRY, FRYL, FZD10, GALNT18, GCDH, GDI2, GLS, GPCPD1, GRHL2, GRK2, H2AC17, H3C12, HBP1, HMMR, HSD17B3, HSF2, HSP90AB1, HSPE1, IFIT3, ITIH3, JUP, KCNQ1, KDM4D, KRT3, LEF1, LHFPL6, LLPH, LMNB1, LPCAT1, LUC7L2, MACF1, MAD2L1, MAPK1, MAPK8IP1, MASTL, MCM6, MDN1, MPI, MPPED1, MRPL52, MT2A, MTIF2, MTMR4, MX2, MYCN, MYRFL, NABP1, NAT10, NR2F1, NTN1, OR2C3, OR52H1, OXA1L, PAPOLA, PEX11A, PHTF2, PICALM, PIGV, PIP5K1B, PKD2, PLLP, PLPP3, POC1A, POLG, POLR3K, PPM1K, PPP2R3B, PRIM2, PRNP, PRRC2C, PSIP1, PTER, PUM1, RAB4B, RARS1, RBAK, RBBP8, RCC2, RECQL, RFXAP, RPS16, RPS6KA6, RRP7A, RXRA, SAXO4, SELENOP, SGSM3, SHOC2, SIPA1L2, SLC2A4, SLC39A6, SLC5A6, SOX6, SPAM1, SPOCK2, SSU72, ST18, SUCLG1, SV2A, SYT7, TAF10, TAPBP, TARS1, TAX1BP1, TESK1, TIPE1, TIPRL, TNRC18, TOPBP1, TPBG, TRPC5, TSC22D3, U2SURP, UBE4A, UBL5, UCK1, UFM1, UPP1, USP12, USP24, USP3, VAMP8, VHL, VPS26A, VPS35, WNK2, YARS2, ZEB2, ZNF423

Column: 1476-4598-12-70-S6.xlsx-c2_all_v3_1_symbols_7ARACNE_FAe-Unnamed_430
Genes (186): AHR, ANKRD10, ANKRD46, ASCC2, ATE1, ATP13A5, AURKA, BCL2, BLVRB, C3orf52, CACNA1I, CAPN13, CBLB, CCDC34, CD44, CD70, CDC42BPA, CDH3, CDKN2D, CHMP1B, CNTN2, CPT1B, CRELD1, CSPP1, CTSB, DDHD2, DESI1, DNAJB1, DNAJC6, DPF3, DUT, EHBP1, EIF2AK2, EIF4ENIF1, ELMOD2, EMC8, ENC1, ERCC6L, ETFRF1, FAABTP, FMNL2, FZD5, GALNT2, GFRA1, GLCE, GMNN, GOLGA3, GOT1, GOT2, GPHA2, GPR87, GRK5, H1-2, H2BC5, H3C10, HES1, HLA-F, HNRNPAB, HOXA4, HRK, HSD17B12, ID1, IDH1, IFI6, IHH, IL4R, INPP1, INPP4B, IQCE, IRF1, IRF2BPL, ISOC1, ISOC2, ITM2B, KANK1, KIF5C, KYNU, LDB3, LHX2, MAN1A2, MASP2, MBP, ME1, MMP13, MRPL19, MYO3A, NASP, NDUFA8, NFE2, NFKB1, NFKBIZ, NIPBL, NKD1, NOTCH3, NSRP1, NT5C3A, ODC1, OR52N4, PCBD1, PCGF5, PDCD10, PGRMC1, PHC2, PJA2, PLAU, PMEPA1, PREP, PSMB9, QRFPR, RGS2, RIN3, RIPOR2, RMND1, RNF138, ROBO1, RPL35, RPL36AL, RRH, RRP1B, RUSC2, RUVBL1, SAMD4A, SCN8A, SDC2, SEH1L, SEMA4A, SH3BP2, SHTN1, SINHCAF, SIX1, SLC19A1, SLC22A3, SLC25A27, SLC29A2, SLC2A1, SMARCA2, SNAP25, SNRPA1, SNX32, SON, SORL1, SPARCL1, ST6GAL1, STK26, STXBP2, SULF1, SVBP, SYK, TCF7L2, TENM4, TFAP2C, TFCP2L1, TGFA, TGIF2, TKFC, TLK1, TM7SF2, TMEM123, TMEM35A, TNFSF10, TPP2, TRIM22, TRIM37, TRIM44, TRIM46, TSNAX, TSPAN15, TUBA4A, TUBB4A, TYMP, URM1, USP34, VIPR1, VIRMA, VRK2, WAS, WDR12, YIPF5, ZBED5, ZDHHC5, ZEB2, ZFP36, ZNF253, ZNF43, ZNF507, ZNF629

Column: 1476-4598-12-70-S6.xlsx-c2_all_v3_1_symbols_7ARACNE_FAe-Unnamed_431
Genes (185): AATF, ABCB7, ABCC4, ABLIM1, ACE, ADAMTS3, ADAT2, ADM, ADRA2C, ALDH8A1, AMN1, ARL6, ARMH3, ASS1, AZIN1, B2M, B3GNT5, BBLN, BCAS3, BTBD3, CACNB4, CALCOCO2, CALML4, CBR3, CBX3, CCNA1, CCNH, CD2, CD247, CD274, CD37, CDKN2C, CEACAM21, CEBPG, CENPV, CLCN3, COL11A2, COPA, CRLF3, CROT, CSMD3, CUX1, CWF19L1, CXADR, CXCL8, CYRIB, DDX39A, DEPP1, DLG3, DSCC1, ECEL1, EIF3D, EIF4EBP1, ELL2, ELMO3, ELOVL3, EPHB1, FAM114A1, FBXO5, FBXW10, FBXW2, FERD3L, FGD1, FKBP1A, FOXM1, FRAT2, FZD7, G3BP1, GEMIN6, GGTA1, GIMAP8, GINS4, GLIS2, GMPS, GNPAT, GPR18, GRB10, H3C2, HDAC3, HIPK2, HMGB1, HSD17B10, HTRA1, IFITM1, IL15, INTS7, INTS8, ITGA5, ITGA9, ITGB6, ITGB8, ITPK1, LGMN, LRPPRC, LSM4, LZTR1, M6PR, MAB21L1, MAGEB2, MCM5, MCRIP2, MDC1, MIS12, MSH6, MT1G, MTMR3, MX1, NDUFA5, NEO1, NUF2, OLFML2A, OLFML2B, OR52N5, PHF20, PI4K2A, PIP5K1C, PKD1, PLIN5, PPDPF, PROS1, PTGR1, PTH2, PTP4A3, PTPN5, PTPRJ, PUM3, QDPR, RAB11FIP1, RABEP1, RAP1GAP2, RBM17, RFC5, RGS20, SAMM50, SDF2L1, SERINC5, SERPINB8, SHANK1, SHFL, SIN3A, SKIC8, SLC12A2, SLC9A9, SMIM3, SNX13, ST7, STK39, STXBP6, SZRD1, TANGO2, TBC1D8, TERF1, TFCP2L1, TGFBR2, TIAL1, TIMMDC1, TMTC2, TNFSF9, TPPP3, TPSB2, TRA2B, TRAPPC8, TRIM28, TRIM32, TRIM8, TTLL6, TUBB3, TUBB6, TXNRD1, UBE2T, USH1G, USP14, VIL1, WBP1L, WDFY4, XPO1, YES1, ZBTB18, ZBTB44, ZCCHC10, ZNF593, ZNF641, ZNF684, ZNF691, ZNF879
